Source: Rummagene, which extracts columns of genes from supplementary tables. Genes are given as human symbols even where the study used another organism, and not in the table's order.

Genes (9): IL17A, IL4, CCL2, IL10, IL6, IL7, IFNA1, CXCL10, IL5
Column: 12879_2017_2201_MOESM1_ESM.docx-0-Cytokine

Genes (9): IL10, IL7, CRP, CCL2, IL4, IL6, CXCL10, IL5, IL17A
Column: 12879_2017_2201_MOESM1_ESM.docx-1-Unnamed_0

Genes (8): CRP, IL10, IL7, CXCL10, IL6, IL17A, CCL2, IL4
Column: 12879_2017_2201_MOESM1_ESM.docx-2-Unnamed_0

Paper: PMC5286814
